Paper: PMC8542085 (part 2 of 5)
Gene lists read by software from the paper's tables and supplementary files (Rummagene). Names were converted to human gene symbols, whatever the organism studied; row order is not kept.

Column: cir-144-1409-s003.xlsx-3C_Data_source_Fig_3C-Unnamed_3
Genes (186): ABCB9, ABCC9, ACVR2A, ACVR2B, AGRN, AGTRAP, ALPK3, AP3B2, APOBEC2, ARHGEF28, ARID5A, ARL4A, ARL5A, ATP5MC3, ATP5PB, BEX4, BMPR2, C2CD3, CACNA1C, CACNA2D4, CACNG8, CALR, CAMK2A, CDCA7, CER1, CHST10, CLEC11A, CLMP, CLU, COL18A1, CPNE5, CRYAB, CSPG4, CTDSPL, CYCS, CYP2J2, DDX39B, DMAC1, DMRTA1, DNM2, DOCK11, DVL1, DVL2, EFNB2, EGLN1, EHD3, EMB, EP300, EPHA1, ERP29, ESRRG, ETV1, ETV2, EYA1, F10, FABP5, FAT4, FBLN1, FBXO32, FGF11, FGF13, FHOD3, FOXP1, FSTL1, FXYD1, G6PD, GAA, GADD45G, GALNT16, GATA5, GFRA3, GJC1, GRIN2C, HCFC1R1, HDAC4, HES4, HM13, HOXB2, HOXB9, HSPA1B, HSPG2, HTRA2, ID2, IDH3A, IGDCC3, ILK, ISL1, ITGB1, JUN, KCNIP4, KCNJ8, KCNK10, KCTD9, KIF3A, KRAS, LEMD2, LITAF, LY6E, M6PR, MAGED2, MAP3K5, MBOAT7, MCM6, MEIS1, MELK, MIXL1, MORC4, MRTFB, MYADM, MYC, MYO18A, MYOM2, NCOA4, NEDD4L, NEK9, NELFCD, NOB1, NOTCH2, NPC2, NPRL3, NR2F1, PAK1, PALM2AKAP2, PDGFB, PDK1, PEA15, PHF6, PLCE1, PLEKHF2, PLEKHH2, PLPP3, PODXL, POGLUT1, POU5F1, PPARGC1A, PPP1R3B, PXN, PYGM, RAP1B, RASGRP3, RBPMS2, RPLP2, RPS16, RRM2, RRS1, RXRA, SCHIP1, SCN2B, SDC3, SEMA3D, SERINC2, SETD3, SFRP2, SH3BGR, SH3BP5, SHMT1, SLC1A1, SLC25A4, SMAD9, SMARCD3, SMURF1, SORBS1, SOX17, SPRED2, SRF, SYT6, TAB1, TAL1, TGFB2, TGFBR2, TGIF1, THOP1, TK1, TNNT3, TPM2, TRIB2, TRIM54, TRPS1, TWIST1, UNC5B, VEGFB, WDPCP, WNT2, WWTR1, XIRP1, ZFHX3

Column: cir-144-1409-s003.xlsx-3D_Data_source_Fig_3D-Unnamed_2
Genes (94): ACTR2, ADAM17, AKNA, ANAPC5, ARID3A, ARL8B, AURKC, BCCIP, BEX4, BRINP2, C6orf89, CCDC68, CCDC69, CCL2, CCNI, CCNT2, CDC7, CDK5RAP3, CDK7, CDKN2A, CDKN2B, CLTA, CNOT4, CTC1, CTDNEP1, CTDSPL, CUL2, DBF4, EIF4G1, EME2, ENTR1, FBH1, FBXO7, FGF2, GADD45G, H2AZ1, HCFC1, HECA, HNRNPU, ID2, KDM8, KLK10, KLLN, LAMTOR3, LEMD2, LIN54, LMLN, LRRC45, MAGI2, MAP9, MCM8, MED25, MEN1, MSH4, NEK9, NOP53, OIP5, PAF1, PGGT1B, PHIP, PLK5, POLE2, PRP4K, PSMD12, PSMD14, PSMD6, PSMD8, PSMG2, RAB11A, RAN, RAPGEF6, RCBTB1, RPL23, SENP5, SMOC2, SPAG8, SPPL2B, STAG2, SYCE2, TAF2, TERF2IP, TFAP4, TICRR, TK2, TNKS, TTI2, TTL, UBE2L3, USP39, XPO1, YTHDC2, YWHAQ, YY1AP1, ZNRD2

Column: cir-144-1409-s003.xlsx-3F_DEPs_D8_D14-Unnamed_0
Genes (78): ACAD11, AFG3L2, AKT1S1, APBB2, BANP, BIRC2, BRWD3, CACTIN, CCP110, CD74, CDC27, CHDH, CPS1, DCAF6, FAM107B, GDF3, GLIPR2, GNPNAT1, GPC3, HID1, HJURP, HMG20B, IFT46, KAT2B, KCNAB2, LAMA4, LIPE, LOXL1, LRRC49, MARF1, MED16, MGARP, MKLN1, MYH1, NFYA, NLK, NLRP2, P4HTM, PIAS3, PLAC9, POFUT4, PRICKLE1, PRKAR1B, PRXL2A, PSMC3IP, PXMP4, RAB38, RBBP4, RBM20, RPAIN, RPGRIP1L, SACK1F, SBNO1, SEMA6C, SIK2, SIPA1L2, SIPA1L3, SLC1A3, SLC22A17, SLC25A44, SNX7, SPPL3, STK25, SVEP1, TBX20, TIAM2, TK1, TTC12, TTYH2, UBIAD1, UNG, UTF1, UVRAG, VAT1L, VPS13B, WFIKKN1, ZC2HC1A, ZCRB1

Column: cir-144-1409-s003.xlsx-3F_DEPs_D8_D14-Unnamed_8
Genes (45): ABRA, AGFG1, ANO5, CERS4, CNRIP1, CPS1, DNAJB9, DPY19L2, DUT, FAM91A1, FGD5, GPN3, GPS1, HSF2, LCMT2, LMBRD1, MET, MGARP, MRPL33, PLAC9, POLD4, POLR2E, PPP1R36, PRSS23, PZP, RAB43, RAB6B, RAB7A, RAD51B, RAD9A, RASSF2, RNASEH2C, SCARF2, SEMA3F, SF1, SMARCA2, TIMP2, TM2D3, TMEM120A, TPCN1, UBL3, VAT1L, WIPF1, ZHX3, ZSCAN25

Column: cir-144-1409-s003.xlsx-3G_Data_source_SupFig_VIIIB-Unnamed_1
Genes (357): ACACB, ACTB, AEBP2, AKAP9, AKT1, ANAPC1, ANAPC10, ANAPC11, ANAPC13, ANAPC15, ANAPC16, ANAPC2, ANAPC4, ANAPC5, ANAPC7, APC2, AR, ARID1A, ASF1A, ASF1B, ATXN7L3, AURKA, AURKB, BARD1, BAZ1A, BPTF, BRCA2, BUB1B, BUB3, CAD, CBX5, CCNB1, CCNB2, CCNC, CCND1, CCNF, CCP110, CDC16, CDC20, CDC23, CDC26, CDC27, CDC6, CDH1, CDK1, CDK19, CDK2, CDK8, CDKN1A, CEBPB, CECR2, CENPA, CENPI, CEP290, CEP76, CEP97, CHAF1A, CHAF1B, CHD3, CHD4, CHD7, CHD9, CHEK2, CHRAC1, CIITA, CPAP, CPS1, CPT1A, CREBBP, CRMP1, CRTC2, CSNK2A1, CTBP1, CTDP1, CTNNB1, CUL1, DEK, DNMT1, DNMT3A, DNMT3B, DPYS, DPYSL2, DPYSL3, DPYSL4, DPYSL5, DR1, DUT, DVL1, DVL2, DVL3, DYRK1A, E2F1, E2F2, E2F3, E2F4, E2F5, E2F6, EED, EHMT1, ELP1, ELP2, ELP3, ENY2, EP300, ERCC6, ESPL1, ETV1, EZH1, EZH2, FBXO5, FOXO1, FOXO3, FOXO4, FZR1, GATAD2A, GTF2B, GTF3A, H2AZ1, H3-3A, H3-4, H3C12, HAT1, HDAC1, HDAC10, HDAC11, HDAC2, HDAC3, HDAC4, HDAC5, HDAC6, HDAC7, HDAC8, HDAC9, HIC1, HIPK2, HJURP, HMG20B, HMGA1, HMGB1, HMGN2, HMGXB4, HNRNPD, IMPDH2, ING1, ING2, IRF1, IRF2, IRF5, IRF7, IRS1, JUN, KAT2B, KAT5, KAT6A, KDM1A, KLF13, KLF2, LEF1, LIN37, LIN52, LIN54, LIN9, MAD2L1, MAD2L2, MAP3K7, MAPK14, MBD2, MBD3, MBD3L2, MCPH1, MECOM, MED1, MED10, MED11, MED12, MED13, MED13L, MED14, MED15, MED16, MED17, MED18, MED19, MED20, MED21, MED23, MED24, MED25, MED26, MED28, MED29, MED30, MED4, MED6, MED7, MED8, MED9, MEF2A, MEF2C, MEF2D, MIS18A, MORF4L1, MTA1, MTA2, MTA3, MYB, MYBL1, MYBL2, MYC, MYH1, MYL1, MYL11, MYL9, MYOD1, MYSM1, NCOA1, NCOA3, NCOR1, NEK2, NFKB1, NFYA, NFYB, NFYC, NLK, NOTCH1, NOTCH3, NPM1, NRIP1, ONECUT1, PCBP1, PCNA, PCNT, PDGFRB, PGR, PHF12, PHF21A, PIAS3, PLK1, PPARG, PPARGC1A, PRICKLE1, PSMA1, PSMA4, PSMA5, PSMB1, PSMB10, PSMB11, PSMB2, PSMB4, PSMB5, PSMB6, PSMB7, PSMD10, PSMD3, PSMD7, PTEN, PTTG1, QKI, RARA, RB1, RBBP4, RBBP7, RBL1, RBL2, RBPJ, RBX1, RELA, RNF2, RPA2, RPS27A, RUVBL1, SAP30, SATB1, SETD7, SETDB1, SF3A2, SGF29, SIK2, SIN3A, SIN3B, SIRT1, SKP1, SMAD2, SMAD3, SMAD4, SMARCA1, SMARCA2, SMARCA5, SMARCB1, SMARCC1, SMARCC2, SMARCD1, SMARCD3, SP1, SREBF2, STAT3, STK11, STN1, SUMO1, SUPT3H, SUPT7L, SUZ12, TADA1, TADA2B, TADA3, TAF10, TAF12, TAF2, TAF4, TAF5, TAF5L, TAF6, TAF6L, TAF7, TAF9, TAF9B, TBL1X, TBP, TBX5, TCF3, TCF7, TCF7L1, TCF7L2, TFCP2, TFDP1, TFDP2, THRA, TK1, TP53, TP73, TRRAP, TTF1, TTK, TUBG1, UBA52, UBB, UBC, UBE2D1, UBE2E1, UBE2I, UBE2S, UBTF, UNG, USP22, USP33, VANGL1, VANGL2, WDR5, WWTR1, XRCC6, YEATS2, YY1, ZBTB16, ZC3H13, ZFPM1, ZFPM2, ZHX1

Column: cir-144-1409-s003.xlsx-3I_Data_source_SupFig_VIIIE-Unnamed_1
Genes (137): ABL1, ACACB, ACTR1A, ACTR1B, AGFG1, AR, ARHGAP35, ATAD5, ATM, ATR, B2M, BCL2L1, BRCA2, CAD, CALR, CBL, CBLB, CBLC, CD8A, CDC20, CDC42, CDH1, CHM, CLSPN, CPS1, CPT1A, CRK, CRMP1, CTNNB1, DCN, DOCK1, DOCK2, DPYS, DPYSL2, DPYSL3, DPYSL4, DPYSL5, EGFR, ELMO1, EPS15, FANCM, GAB1, GAB2, GDI2, GRB2, HCK, HGF, HGS, HLA-C, HRAS, HSF2, HSF2BP, HSP90AA1, HSP90AB1, HUS1, HUS1B, IMPDH2, INPP5D, INPPL1, ITGB4, JUN, KIR2DL1, KIR2DL3, MAPK1, MAPK3, MAPK8, MET, MLH1, MON1A, MON1B, MRE11, MUC20, NCK1, NCK2, NRAS, PAK4, PAX3, PCBP1, PCNA, PIK3CA, PLCG1, PLXNB1, POLA1, POLD1, POLD2, POLD3, POLD4, POLE, POLE2, PSMA7, PTPN1, PTPN11, PTPRJ, RAB11A, RAB11B, RAB1A, RAB5A, RAB7A, RAB8A, RAC1, RAC2, RAD1, RAD17, RAD51B, RAD51C, RAD51D, RAD52, RAD54B, RAD54L, RAD9A, RAD9B, RANBP10, RANBP9, RHOA, RHOG, RILP, RND1, RPA1, RPA2, RRAS, SEMA4D, SH3KBP1, SHC1, SOS1, SRC, TOPBP1, UBC, UBE2I, VAMP7, VPS16, VPS33A, VPS33B, VPS39, VPS41, WRN, XRCC2, XRCC3

Column: cir-144-1409-s003.xlsx-3K_scRNAseq_iPSC_CMs-Unnamed_7
Genes (689): ABAT, ABRA, ACOT13, ACTA1, ACTA2, ACTB, ACTC1, ACTG1, ACTN2, ACTN4, ADAMTS6, ADAMTS9, ADCY5, AFP, AHNAK, AHSG, ALCAM, ALDH1A1, ALDOA, ALPK2, AMBP, ANKRD1, ANLN, ANXA1, ANXA2, ANXA6, APOA1, APOA2, APOB, APOC1, APOE, ARHGAP11A, ARHGDIB, ARL6IP1, ARPC1B, ARPC2, ARPC3, ASB2, ASPM, ATAD2, ATF3, ATOX1, ATP13A3, ATP1A1, ATP1B1, ATP2A2, ATP2B1, ATP5F1A, ATP5F1B, ATP5F1C, ATP5F1E, ATP5IF1, ATP5MC2, ATP5MC3, ATP5ME, ATP5MF, ATP5MG, ATP5MJ, ATP5PD, ATP5PO, AURKA, AURKB, BAMBI, BARD1, BCHE, BEX1, BIRC5, BMP2, BRIP1, BST2, BTG1, BUB1B, BUB3, C12orf75, C1orf105, C21orf58, CADPS, CALD1, CALM1, CALM2, CAMK2D, CAVIN1, CBX5, CCDC80, CCL2, CCN1, CCN2, CCNA2, CCNB1, CCNB2, CCND1, CCND2, CCNF, CCNL2, CD63, CDC20, CDC25A, CDC25B, CDC42EP1, CDC42EP3, CDC6, CDCA3, CDCA5, CDCA7, CDCA8, CDH2, CDH6, CDK1, CDKN1A, CDKN3, CDT1, CENPA, CENPE, CENPF, CENPH, CENPK, CENPN, CENPU, CENPV, CENPW, CEP55, CFL1, CGNL1, CHAF1A, CHCHD2, CHEK1, CISD1, CKAP2, CKAP5, CKB, CKS1B, CKS2, CLDN6, CLDN7, CLIC1, CLSPN, CLU, CNN1, COL1A1, COL1A2, COL2A1, COL3A1, COL6A1, COL6A2, CORIN, COTL1, COX4I1, COX5A, COX5B, COX6A2, COX6B1, COX6C, COX7B, COX7C, COXFA4, CPNE5, CRABP2, CRIP2, CRYAB, CSE1L, CSRP2, CSRP3, CST3, CTSB, CYBA, DACT1, DARS1, DBF4, DBI, DDX5, DEK, DEPDC1, DGKI, DHFR, DIPK2A, DKK3, DLGAP5, DLK1, DMKN, DNAJC9, DNMT1, DOK4, DPYSL3, DTL, DTYMK, DUSP26, DUSP5, DUSP9, DUT, E2F1, ECT2, EDN1, EEF2, EGFL7, EIF1AX, EIF3E, EIF3F, EIF3K, EMILIN2, EMP2, EMP3, ENO1, ENO2, ENO3, EPCAM, EPHA4, ETFB, ETV1, EXTL3, FABP3, FAM162A, FANCA, FANCI, FAU, FBLN1, FBN2, FBXO5, FEN1, FGB, FGG, FHL1, FHL2, FILIP1, FITM1, FLNC, FLRT2, FN1, FOXM1, FTH1, FTL, FUS, FXYD1, FXYD5, GADD45A, GADD45G, GAPDH, GBE1, GINS1, GINS2, GJA1, GMNN, GNG11, GOLGA8A, GOLIM4, GPC3, GSTO1, GSTP1, GTSE1, GYG1, H2AJ, H2AX, H2AZ1, H2AZ2, H3-3B, H4C3, HABP2, HAND2, HAPLN1, HAS2, HBEGF, HELLS, HEPH, HES1, HEY2, HHEX, HINT1, HK2, HMGA1, HMGB1, HMGB2, HMGB3, HMGCS1, HMGN1, HMGN2, HMMR, HNRNPA1, HNRNPA2B1, HNRNPAB, HNRNPD, HOPX, HOXB2, HP1BP3, HRC, HSPA5, HSPB1, HSPB3, HSPB7, HSPB8, ID1, ID2, ID3, ID4, IER3, IFITM2, IFITM3, IGF2, IGFBP3, IGFBP4, IGFBP5, IGFBP7, ILF3, IRX1, IRX2, ITGA1, ITGA7, ITGAV, JPT1, JUND, KCTD12, KDELR2, KDR, KIF11, KIF14, KIF20A, KIF20B, KIF23, KIF2C, KIF4A, KLHL21, KLHL41, KNL1, KNSTRN, KPNA2, KPNB1, KRT18, KRT19, KRT8, LAMA4, LAMB2, LAPTM4B, LBH, LDB3, LDHA, LDHB, LDLR, LGALS1, LHFPL2, LMNB2, LMO2, LMO4, LMOD2, LRRC10, LSM5, LY6E, MAD2L1, MAGED2, MAL2, MARCKS, MARCKSL1, MASP1, MAST4, MB, MCL1, MCM10, MCM2, MCM3, MCM4, MCM5, MCM6, MCM7, MDH1, MDH2, MDK, MEIS2, MEST, MGST2, MGST3, MKI67, MMP2, MMS22L, MT-ND3, MXRA7, MYBL2, MYBPC3, MYDGF, MYH6, MYH7, MYH7B, MYL12A, MYL12B, MYL3, MYL4, MYL7, MYL9, MYLIP, MYOF, MYOM2, MZT1, NASP, NAV1, NCAM1, NDUFA1, NDUFA11, NDUFA13, NDUFA3, NDUFA8, NDUFAB1, NDUFAF8, NDUFB1, NDUFB4, NDUFB6, NDUFB9, NDUFS2, NDUFS3, NDUFS5, NEBL, NEK2, NES, NGFR, NKX2-5, NLRP1, NPM1, NPPA, NPPB, NREP, NUAK1, NUCKS1, NUF2, NUSAP1, OBSL1, ORC6, PABPC1, PAICS, PAM, PBK, PCGF5, PCLAF, PCNA, PDE4DIP, PDHA1, PDLIM1, PDLIM2, PDLIM3, PDLIM5, PEA15, PEG10, PFDN5, PFKP, PFN1, PGAM1, PGAM2, PGK1, PGRMC2, PHACTR2, PHACTR3, PHF19, PHLDA1, PHPT1, PIF1, PIMREG, PLAT, PLK1, PLN, PNRC1, POLR2J3, POLR2L, POMP, POPDC2, PPIA, PPIB, PPIC, PPP1R12B, PPP1R14A, PPP1R14C, PRC1, PRDX1, PRDX2, PRDX4, PRKAR1A, PRR11, PRSS23, PSIP1, PSMA3, PSMB1, PSMB3, PSMB6, PTMA, PTP4A1, PTTG1, RAB31, RACGAP1, RACK1, RAD21, RAD51AP1, RAMP2, RANBP1, RASL11B, RBFOX2, RBP1, RBP4, RFC2, RFC4, RGS5, RHOBTB3, RHOC, RMI2, RND3, RNF181, RPL11, RPL14, RPL17, RPL21, RPL22, RPL23, RPL24, RPL26, RPL27, RPL27A, RPL30, RPL31, RPL34, RPL35A, RPL36A, RPL37, RPL37A, RPL38, RPL39, RPL5, RPL6, RPLP0, RPLP1, RPLP2, RPS12, RPS13, RPS15A, RPS2, RPS20, RPS21, RPS24, RPS25, RPS27, RPS27A, RPS3A, RPS4Y1, RPS6, RPS9, RRAD, RRM1, RRM2, RSPO3, RXRG, S100A10, S100A11, S100A13, S100A4, S100A6, SACK1D, SAPCD2, SAT1, SC5D, SCD, SCN5A, SDHA, SEC61B, SEMA3A, SEMA5A, SERP1, SERPINA1, SERPINA5, SERPINE2, SERPINF1, SERPINF2, SF3B1, SGO2, SH3BGRL3, SH3RF2, SIPA1L2, SIVA1, SKA2, SKP1, SLC16A1, SLC16A3, SLC1A3, SLC25A23, SLC25A36, SLC25A6, SLC2A3, SLIRP, SLIT2, SLIT3, SLN, SMAD2, SMC1A, SMC4, SMYD1, SNRNP70, SNRPB, SNRPB2, SNRPD2, SOD1, SON, SORBS2, SOX4, SPARC, SPC24, SPINK1, SPINT2, SPP1, SRP14, SRSF11, SRSF2, SRSF5, SRSF7, SRSF9, SSBP1, STMN1, SUCLG1, SVIP, SYNPO2, SYNPO2L, TACC3, TAGLN, TAGLN2, TBX2, TCAP, TCEA3, TECRL, TF, TFDP1, TFPI, TGFB1, TGFB2, TGFBI, THBS1, TIA1, TIMP1, TIMP3, TK1, TLE1, TM4SF1, TM4SF4, TMEM255A, TMEM97, TMPO, TMSB10, TMSB4X, TMTC1, TNFRSF12A, TNFRSF19, TNNC1, TNNI1, TNNI3, TNNT2, TOP2A, TPI1, TPM1, TPM4, TPX2, TRDN, TRIB1, TROAP, TSC22D1, TSPAN7, TTR, TUBA1A, TUBA1B, TUBA1C, TUBB, TUBB4B, TXN, TYMS, UBA52, UBB, UBC, UBE2C, UBE2L6, UBE2S, UBE2T, UGP2, UQCRB, UQCRC1, USP1, VCAM1, VCAN, VEGFA, VIM, VMP1, VTN, VWDE, WDR76, WNT2, WSB1, XIRP1, XPO4, XPR1, ZFP36L1, ZNF503, ZNF704, ZWINT

Column: cir-144-1409-s003.xlsx-3L_Data_source_Fig_5E-Unnamed_0; cir-144-1409-s003.xlsx-3L_Data_source_Fig_5E-Unnamed_4
Genes (1911): A1CF, A2M, A4GALT, AAK1, ABAT, ABCA1, ABCA7, ABCG1, ABHD2, ABL2, ABLIM1, ABRACL, ABRAXAS1, ACACB, ACAT2, ACOT11, ACOT2, ACOT7, ACP1, ACSL1, ACSL3, ACTA1, ACTA2, ACTB, ACTC1, ACTG1, ACTG2, ACTL6A, ACTN1, ACTN2, ADA, ADAM11, ADAM17, ADAM9, ADAMTS9, ADAMTSL4, ADCY1, ADCY5, ADCY6, ADGRA3, ADGRB2, ADH5, ADISSP, ADNP, ADPRHL1, AEBP1, AFDN, AFF4, AFP, AGAP1, AGAP3, AGL, AGTRAP, AHNAK2, AHR, AIDA, AJUBA, AK1, AK4, AKAP5, AKAP6, AKR1A1, AKR1B1, AKT1, ALCAM, ALDH1A1, ALDH2, ALDH4A1, ALDOA, ALG3, ALKBH5, ALPK2, ALPK3, ALPL, AMBP, AMFR, AMH, AMN, AMOTL2, ANGPT1, ANK2, ANKRD1, ANKRD11, ANKRD36, ANKRD50, ANXA1, ANXA2, ANXA3, ANXA5, AOPEP, AP1G1, AP1M2, APEX1, APLNR, APOA1, APOA2, APOBEC2, APOBEC3G, APOC1, APOE, APOM, APPBP2, APRT, AQP1, ARCN1, ARHGAP1, ARHGAP21, ARHGAP31, ARHGAP5, ARHGDIB, ARHGEF12, ARID1A, ARID5B, ARL2, ARL3, ARL4D, ARL5B, ARL6IP1, ARL6IP5, ARL6IP6, ARMCX3, ARMCX6, ARPC2, ARPC3, ARSL, ART5, ASAP1, ASB2, ASF1A, ASH1L, ASPH, ASRGL1, ATF3, ATIC, ATOSA, ATP11A, ATP13A3, ATP1A1, ATP1B1, ATP1B2, ATP1B3, ATP2A2, ATP2B1, ATP2B4, ATP5F1A, ATP5F1C, ATP5MC1, ATP5MC2, ATP5MGL, ATP5MJ, ATP5MK, ATP5PB, ATP8A1, ATRAID, ATXN1, AURKB, AUTS2, AVIL, B3GAT2, B4GALT5, BAALC, BACH1, BAHD1, BAX, BCAM, BCAP31, BCAR1, BCHE, BCL2L12, BCLAF1, BCO2, BDKRB1, BDNF, BHLHE40, BICC1, BIRC5, BIRC6, BLTP1, BMP2, BMP4, BMP7, BMPER, BMPR1A, BMPR2, BNIP3, BRD10, BRIX1, BSG, BST2, BTF3, BUB3, C11orf58, C12orf75, C18orf32, C19orf81, C1GALT1, C1QBP, C1orf105, C1orf198, C1orf54, C21orf91, C4orf46, C5orf24, C5orf46, C6orf62, C7, CA2, CA4, CAB39, CACHD1, CACNA1C, CACNA1G, CACNB2, CACYBP, CADPS, CALD1, CALM1, CAMK2A, CAMK2B, CAMK2D, CAMSAP2, CAND2, CANX, CAPN3, CAPNS1, CAPZA1, CARHSP1, CAST, CASZ1, CAV1, CAV2, CAVIN1, CAVIN3, CBL, CBLC, CBLN2, CBR1, CBX1, CBX6, CCDC141, CCDC152, CCDC34, CCDC6, CCDC66, CCDC69, CCDC8, CCKBR, CCN1, CCN2, CCN4, CCNB1, CCNB2, CCND2, CCNG1, CCNY, CCT3, CCT4, CCT5, CCT6A, CCT7, CCT8, CD200, CD63, CD81, CD9, CDC123, CDC20, CDC26, CDC42EP3, CDCA3, CDCA7, CDH2, CDH6, CDK1, CDK12, CDK13, CDK2AP2, CDK4, CDK6, CDKN1A, CDKN2A, CDKN2B, CDT1, CDV3, CEBPD, CELF1, CELF2, CELF4, CENPA, CENPF, CENPH, CENPM, CENPN, CENPU, CENPV, CENPW, CEP350, CES2, CFAP298, CFL1, CFL2, CHCHD10, CHCHD2, CHM, CHP1, CHPF, CKB, CKM, CKS1B, CKS2, CLCN3, CLDN1, CLDN3, CLDN4, CLDN7, CLIC1, CLNS1A, CLOCK, CLSPN, CLTA, CLTB, CLTC, CMTM8, CMYA5, CNBP, CNIH4, CNN1, CNN3, CNOT11, CNOT6, CNTNAP2, COL16A1, COL1A1, COL1A2, COL22A1, COL2A1, COL3A1, COL4A1, COL4A2, COL5A1, COL5A2, COL6A3, COL7A1, COL9A2, COL9A3, COLEC11, COMT, COPE, COPS6, COPZ1, COPZ2, CORIN, CORO6, COX14, COX20, COX6A1, COX6A2, COX7A2L, COX7B, CPD, CPEB2, CPEB4, CPNE5, CPS1, CRABP1, CRABP2, CREB5, CREBBP, CREG1, CREM, CRIP2, CRIPTO, CRY2, CRYAB, CRYBB2, CRYM, CS, CSRNP2, CSRP1, CSRP2, CSRP3, CST1, CTNNA1, CTNNA3, CTNNB1, CTSC, CTSL, CTSV, CTTN, CUL3, CWC27, CXCL12, CXCL14, CYB5R3, CYBA, CYC1, CYCS, CYP27A1, CYP4X1, CYYR1, DAAM1, DACT1, DAD1, DAPL1, DCAF13, DCAF6, DCN, DDAH1, DDAH2, DDOST, DDX17, DDX3X, DDX47, DEK, DENND2C, DENND5A, DENND5B, DERA, DGCR6, DGKH, DHCR24, DHPS, DHRS7, DIABLO, DIPK1B, DKK3, DLC1, DMD, DMKN, DMPK, DMWD, DNAAF2, DNAAF9, DNAJB2, DNAJC15, DNAJC16, DNAJC8, DNPH1, DOCK9, DPF3, DPH6, DPPA4, DPY30, DPYSL2, DPYSL3, DPYSL4, DRAM2, DSCC1, DSP, DST, DTNA, DUSP1, DUSP26, DUSP3, DUSP4, DUSP5, DUSP6, DUSP9, DYNLL2, DYNLT3, DYRK1A, DYRK2, DYSF, EBPL, ECH1, EDEM3, EDN1, EDNRA, EEF1B2, EEF1D, EEF1G, EFNB2, EFR3A, EGLN1, EHD1, EHD2, EHD4, EIF1AX, EIF2S3, EIF3D, EIF3F, EIF3H, EIF3I, EIF3K, EIF3L, EIF3M, EIF4A1, EIF4A2, EIF4B, EIF5AL1, EIF6, ELF1, ELL2, EMC4, EMILIN2, EMP3, ENDOG, ENO3, ENSA, ENTPD4, ENTREP1, EPAS1, EPB41L3, EPC1, EPCAM, EPHA4, EPHA7, EPHB3, EPM2AIP1, EPS15, ERBB2, ERBB4, ERBIN, ERGIC3, ERH, ERO1A, ERP27, ERP29, ESRRG, ESYT2, ETV1, EXOSC1, EXOSC3, EXOSC7, EXOSC8, EXOSC9, EXTL3, EZR, F10, F2, FABP3, FAM120A, FAM168B, FAM184A, FAM199X, FAM217B, FAM78A, FAM89A, FBH1, FBL, FBLN1, FBLN2, FBN1, FBN2, FBXL17, FBXO11, FBXO33, FDFT1, FDPS, FEM1B, FGB, FGF11, FGF12, FGF18, FGF9, FGFR1, FGG, FHL1, FHL2, FHOD3, FIBIN, FIGN, FILIP1, FILIP1L, FITM1, FKBP3, FLNC, FLRT3, FNDC3B, FNIP2, FOLR1, FOXA2, FOXA3, FOXH1, FOXJ3, FOXN3, FOXO1, FOXO3, FOXP1, FRG1, FRMD3, FRMD4A, FRMD4B, FRZB, FSD2, FSIP2, FTH1, FTL, FUOM, FXYD1, FXYD5, FZD4, FZD8, G0S2, G3BP2, G6PC3, GAB1, GABARAP, GAD1, GADD45B, GADD45G, GAL, GALNT2, GAN, GARIN2, GATA3, GATM, GBE1, GCSH, GDI2, GFOD1, GGCT, GGH, GINS2, GJA1, GJA3, GLIPR1, GLIPR2, GLRX3, GLS, GLUL, GMPS, GNA11, GNA12, GNAQ, GNG10, GNG12, GNPDA1, GNS, GOLGA3, GOLGA8A, GOLGA8B, GOLIM4, GPATCH2L, GPC1, GPD1L, GPI, GPN3, GPR160, GPR183, GPR19, GPRIN3, GPSM1, GSE1, GSTM3, GSTO2, GSTP1, GTF2I, GTSE1, GUCD1, GUCY1A1, GUSB, GYG1, GYPB, GYS1, H1-1, H1-3, H2AJ, H2AZ1, H2AZ2, H2BC12, H2BC21, H3-3A, H3-3B, H4C3, HABP4, HACD1, HAND1, HAPLN1, HAS2, HAUS1, HAUS4, HBEGF, HCN4, HDAC1, HDAC2, HDAC5, HDAC9, HEG1, HELLS, HEPH, HES1, HEXIM1, HEY2, HHEX, HIBCH, HIF3A, HIGD1A, HILPDA, HIPK2, HIPK3, HIVEP2, HK1, HK2, HLA-A, HLA-B, HMGA1, HMGB1, HMGB2, HMGB3, HMGCS1, HMGN1, HMGN2, HNRNPA0, HNRNPA1, HNRNPH1, HOMER1, HOXB6, HOXB8, HPF1, HPN, HRC, HSD17B10, HSD17B11, HSP90AB1, HSPA8, HSPB1, HSPB2, HSPB3, HSPB7, HSPB8, HSPG2, HUNK, HYCC2, IBTK, ID1, ID2, ID3, ID4, IDH2, IDH3A, IDI1, IER3, IFITM3, IGF2, IGFBP2, IGFBP3, IGFBP5, IGFBP6, IGFBP7, IGSF3, IHH, IKBIP, IKBKG, IL17RD, IL32, IL4R, IL6ST, ILF2, ILK, IMPA2, IMPDH2, INAFM2, INHA, INHBA, INPP5A, INPPL1, INSR, INTS6L, IP6K2, IPO7, IQSEC1, IRF2BP2, IRF2BPL, IRX1, IRX2, IRX3, IRX4, ISL1, ITGA1, ITGA7, ITGAV, ITGB1, ITGB1BP2, ITIH2, ITLN2, ITM2C, ITPRID2, JAG1, JMJD1C, JPH1, JPH2, JUN, JUNB, JUND, KALRN, KAT2A, KAT6B, KBTBD8, KCNC3, KCNH2, KCNIP2, KCNJ5, KCNK12, KCNMA1, KCNQ5, KCTD10, KCTD12, KDELR1, KDELR3, KDM3A, KDM4B, KDM6A, KHNYN, KIAA0232, KIAA1671, KIDINS220, KIF13A, KIF1B, KIF1C, KIF26B, KLF1, KLHDC8B, KLHL21, KLHL31, KLHL41, KLHL9, KMT2C, KNOP1, KPNA2, KPNA4, KRT18, KRT19, KRT8, KRTCAP2, KRTCAP3, KYAT3, L1TD1, LAD1, LAMA1, LAMA2, LAMA4, LAMB2, LAPTM4A, LARP4, LBH, LCLAT1, LCN15, LCOR, LDB3, LDHA, LDHB, LEFTY2, LGALS1, LGALS2, LGALS3, LGI4, LGR4, LHFPL2, LIMS2, LIN28A, LIX1, LMCD1, LMNA, LMO7, LMOD1, LMOD2, LNPEP, LNPK, LONP1, LONP2, LOX, LOXL1, LOXL2, LPIN1, LPP, LRATD2, LRCH3, LRRC1, LRRC10, LRRC37B, LRRC39, LRRC61, LRRN1, LRRN3, LRRTM1, LSM12, LSM2, LSM4, LSM6, LSR, LSS, LTA4H, LTBP1, LUM, LY6E, MAB21L2, MACF1, MACROH2A2, MAD2L1, MAD2L2, MAFK, MAGI1, MAGOH, MAGOHB, MAGT1, MALT1, MAN1A1, MAN1C1, MAP1A, MAP1B, MAP2K4, MAP3K1, MAP3K2, MAP3K20, MAP3K7CL, MAP4, MAP4K1, MAP4K4, MAPK1, MAPKAPK2, MARCHF3, MARCHF6, MARCKSL1, MARK2, MASP1, MAST4, MAT2A, MATN2, MB, MBNL1, MCC, MCL1, MCM5, MCRIP2, MDH1, MDK, MDM4, MED13, MED13L, MED14, MED28, MEF2A, MEF2C, MEF2D, MEGF8, MEIS2, MEST, METTL5, MEX3C, MFAP2, MFAP4, MFAP5, MFN2, MGAT4B, MGAT5, MGP, MGST3, MIB1, MICAL2, MICAL3, MID1, MID1IP1, MIDN, MIMS2, MIS18A, MIS18BP1, MITF, MKLN1, MLIP, MLLT1, MLLT11, MLLT3, MME, MMP15, MN1, MND1, MOB1B, MOK, MPC1, MPC2, MPDZ, MPST, MPV17, MRAS, MRPL11, MRPL23, MRPL3, MRPL32, MRPL37, MRPL39, MRPL45, MRPL51, MRPL53, MRPL9, MRPS9, MSI2, MSL1, MSRB3, MT-ATP6, MT-ND2, MT-ND3, MT-ND4L, MT-ND5, MT-ND6, MT1E, MTFP1, MTHFR, MTPN, MTR, MTSS1, MTSS2, MTTP, MTUS1, MTUS2, MVD, MXRA7, MYBPC3, MYCL, MYDGF, MYH6, MYH7, MYH7B, MYH9, MYL12A, MYL12B, MYL2, MYL3, MYL4, MYL6, MYL7, MYL9, MYLIP, MYLK, MYO18B, MYOCD, MYOM1, MYOZ2, MZT1, N4BP2L1, N4BP2L2, NAB1, NAB2, NACA, NANS, NASP, NAV1, NAV2, NBEA, NBEAL1, NBPF10, NCAM1, NCKAP1, NCOA4, NDC80, NDUFA12, NDUFA13, NDUFAB1, NDUFAF3, NDUFB11, NDUFB4, NDUFC2, NDUFV2, NEBL, NEK2, NEK7, NES, NEURL2, NEXN, NFAT5, NFATC2, NFE2L1, NFIC, NGFR, NGRN, NHERF1, NID1, NKX2-5, NLRP1, NME1, NME4, NMU, NNAT, NNMT, NNT, NOA1, NOB1, NOL7, NOP53, NPC2, NPLOC4, NPM1, NPPA, NPPB, NPTN, NPW, NPY, NR6A1, NREP, NRP1, NRP2, NSMCE4A, NT5DC1, NTAQ1, NTF3, NUAK1, NUDT1, NUDT4, NUDT5, NUF2, NUFIP2, NUSAP1, OBSCN, OBSL1, OCIAD2, OGA, OGT, OIP5, OLFML3, OLR1, ORC6, OSTC, OTUD4, OTX2, OVOL2, OXCT1, P4HA2, PABPC1, PACS1, PAG1, PALLD, PALM2AKAP2, PAM, PANK3, PAPPA, PAPSS1, PAQR6, PARD6B, PARK7, PARVA, PBX1, PBX2, PCBP2, PCDH7, PCDH9, PCGF5, PCLAF, PCNX1, PCOLCE, PCSK7, PCYOX1, PCYT1A, PDE4D, PDE4DIP, PDGFD, PDHB, PDIA3, PDIA6, PDK1, PDLIM1, PDLIM2, PDLIM3, PDLIM4, PDLIM5, PDPN, PDZRN3, PEA15, PEG10, PELO, PERP, PET117, PFDN5, PFKFB3, PFKP, PFN1, PFN2, PGAM1, PGAM2, PGK1, PGM5, PHACTR3, PHF10, PHF5A, PHGDH, PHLDA2, PHLDA3, PHPT1, PHTF2, PICALM, PIF1, PIK3CA, PIM1, PIMREG, PIN4, PINK1, PIP4K2A, PIP4K2B, PITPNB, PITX2, PJA2, PKIB, PKIG, PKP2, PLAAT1, PLAGL2, PLCXD3, PLD3, PLEC, PLEKHA2, PLEKHM2, PLK1, PLLP, PLN, PLOD2, PLP1, PLP2, PLPP2, PLPP5, PLPPR5, PLS3, PLXNA1, PLXNB2, PMEL, PMF1, PMPCB, PNMA8A, POFUT4, POGZ, POLR1D, POLR2J3, POLR2L, POM121, POMC, POPDC1, POPDC2, POPDC3, POSTN, POU5F1, PPA1, PPARGC1A, PPFIA4, PPIB, PPIC, PPIH, PPM1K, PPP1CA, PPP1CB, PPP1CC, PPP1R12B, PPP1R13B, PPP1R14C, PPP1R15B, PPP1R16A, PPP1R3A, PPP1R3C, PPP2R2B, PPP2R3A, PPP2R3B, PPP2R5A, PPP2R5C, PPP3CA, PPP4C, PPP4R3A, PPT1, PPTC7, PRDM16, PRDX1, PRDX4, PRDX6, PRICKLE1, PRIM1, PRKAA2, PRKACA, PRKAG2, PRKAR1A, PRKAR2A, PRKAR2B, PRKCA, PRKCH, PRMT1, PRNP, PROCR, PROX1, PRR13, PRRC2B, PRSS23, PRSS35, PRSS50, PRSS8, PRTG, PSD3, PSENEN, PSIP1, PSMA4, PSMA7, PSMB1, PSMB2, PSMB3, PSMB5, PSMB6, PSMB7, PSMC1, PSMC3, PSMC4, PSMD14, PSMD4, PSMD6, PSMD8, PSMD9, PSME1, PSME2, PSMG2, PSRC1, PTBP2, PTCH1, PTGES3, PTGIR, PTGR1, PTH1R, PTH2, PTMA, PTP4A3, PTPMT1, PTPN13, PTPN21, PTPRD, PTPRS, PTTG1, PTTG1IP, PUM1, PUM2, PURB, PYCARD, PYGB, PYGM, QKI, RAB13, RAB21, RAB25, RAB32, RAB3B, RAB3IP, RAC1, RACK1, RAI14, RALGAPA1, RAMAC, RAMP1, RAN, RANBP1, RANBP2, RANBP6, RAP2A, RAPGEF2, RASA4, RASAL2, RASGRP2, RASGRP3, RASL10B, RASSF4, RASSF5, RASSF8, RBFOX2, RBM15B, RBM20, RBM24, RBM26, RBM3, RBM38, RBM5, RBMS3, RBMX, RC3H2, RCAN1, RCAN2, RCN2, RCOR1, RCSD1, RDH10, REEP1, REEP3, RELN, REV3L, REXO2, RFC4, RGS10, RGS2, RGS3, RGS4, RHOBTB2, RHOC, RHOQ, RIN2, RIPPLY3, RLIM, RNASEH2A, RNASEH2B, RNF10, RNF103, RNF115, RNF130, RNF149, RNF150, RNF19A, RNF207, RNF217, RNH1, RNMT, ROBO1, RPA3, RPL10A, RPL11, RPL12, RPL13, RPL13A, RPL14, RPL15, RPL17, RPL18A, RPL19, RPL23A, RPL27A, RPL29, RPL3, RPL32, RPL36A, RPL39, RPL4, RPL41, RPL6, RPL7A, RPL8, RPN2, RPP21, RPP30, RPS10, RPS11, RPS13, RPS14, RPS15, RPS18, RPS19, RPS2, RPS27A, RPS3, RPS4X, RPS4Y1, RPS5, RPS6, RPS6KA3, RPS7, RPS9, RPSA, RPSA2, RRAD, RRAGD, RRAS, RSL1D1, RSL24D1, RSU1, RTF1, RTL6, RTL8C, RTRAF, RUBCNL, RUNX1T1, RXRG, RYBP, RYK, RYR2, S100A10, S100A11, S100A13, S100A14, S100A16, S1PR1, SAAL1, SALL1, SAMD4A, SAMTOR, SAT1, SBDS, SBSPON, SC5D, SCAF8, SCD, SCG3, SCN5A, SCRIB, SCUBE3, SCYL2, SDC2, SDC3, SDHA, SEC11A, SEC23A, SEC24B, SEC61A1, SEC61G, SELENOM, SELENON, SEMA3A, SEMA3E, SEMA6D, SENP5, SEPTIN6, SERHL2, SERINC1, SERPINA1, SERPINA5, SERPINE1, SERPINE2, SERPINF2, SERPING1, SERTAD2, SETX, SFRP5, SFT2D2, SGCA, SGO1, SGPP2, SH3BGR, SH3BGRL3, SH3GL3, SH3PXD2A, SH3RF2, SH3YL1, SHISA2, SHISAL2B, SHOC2, SHROOM2, SINHCAF, SIPA1L2, SIRPA, SIRT1, SKIL, SKP1, SLC12A2, SLC16A3, SLC1A3, SLC1A4, SLC20A2, SLC25A12, SLC25A23, SLC25A4, SLC25A5, SLC25A6, SLC2A1, SLC2A4, SLC30A1, SLC35E2B, SLC37A4, SLC38A2, SLC39A10, SLC39A4, SLC40A1, SLC71A2, SLC7A1, SLC7A5, SLC7A7, SLC8A1, SLCO3A1, SLIT2, SLIT3, SLK, SMAD3, SMAD4, SMAD5, SMAD6, SMAD9, SMAGP, SMARCB1, SMARCD3, SMC4, SMG1, SMIM24, SMIM30, SMPX, SMS, SMYD1, SNAI2, SNAP91, SNRNP40, SNRPA, SNRPA1, SNRPB, SNRPD1, SNRPD2, SNRPD3, SNRPE, SNRPF, SNRPN, SNTA1, SNX18, SOBP, SOCS3, SOD2, SORBS2, SORCS1, SORCS3, SOS1, SOX11, SOX12, SOX17, SOX2, SOX4, SOX9, SP5, SPA17, SPARC, SPATC1L, SPC25, SPCS1, SPEG, SPHKAP, SPINK1, SPINT2, SPON2, SPPL3, SPTAN1, SPTB, SPTBN1, SRF, SRL, SRP9, SRPX, SRSF3, SRSF6, SRSF7, SRSF9, SSB, SSBP1, SSH2, SSR2, SSR4, ST13, STAC3, STARD4, STAT1, STC2, STING1, STK39, STK40, STMN1, STOML2, STRIP2, STRN3, STT3B, STXBP6, SUCO, SUMO2, SUN1, SUPT4H1, SUZ12, SVBP, SVIL, SYDE2, SYF2, SYNE1, SYNE4, SYNGR2, SYNJ2, SYNM, SYNPO2, SYNPO2L, SYPL2, TAB2, TAC3, TACC2, TAF13, TAFA4, TAGLN, TAGLN2, TALDO1, TANC1, TANC2, TAOK1, TBC1D4, TBCB, TBKBP1, TBL1XR1, TBPL1, TBX2, TBX3, TCAF1, TCAP, TCEA3, TEAD1, TECR, TECRL, TENT4B, TET2, TEX2, TGFB1I1, TGFB2, TGFBI, TGIF1, TGM2, THBS1, THNSL2, THOC3, THOC6, THYN1, TIMP1, TIMP2, TIMP3, TJP2, TK1, TKT, TLCD4, TM4SF1, TM4SF4, TMA16, TMCO1, TMED9, TMEM101, TMEM120B, TMEM141, TMEM163, TMEM178A, TMEM181, TMEM200C, TMEM243, TMEM245, TMEM256, TMEM258, TMEM259, TMEM263, TMEM41A, TMEM47, TMEM54, TMEM88, TMEM92, TMEM98, TMOD1, TMSB15A, TMTC1, TMX4, TNFRSF12A, TNFRSF19, TNIP1, TNK2, TNKS2, TNNC1, TNNI1, TNNI3, TNNT1, TNNT2, TNRC6B, TNS1, TOB2, TOP1MT, TOP2A, TOP2B, TOR1AIP2, TP53INP1, TP53INP2, TPM1, TPM2, TPRKB, TPX2, TRAK1, TRAPPC2L, TRAPPC6A, TRDN, TRH, TRIB1, TRIM2, TRIM24, TRIM33, TRIM54, TRIM55, TRIM63, TRIO, TRIP12, TRMT112, TROAP, TSC22D2, TSEN34, TSHZ2, TSPAN15, TSPAN9, TSPO, TSPYL1, TSTD1, TTN, TTR, TUBA1A, TUBA1B, TUBA1C, TUBB, TUBB2A, TUBB2B, TUG1, TUNAR, TWF2, TXLNB, TXN, TXNIP, TYMS, TYRO3, TYRP1, U2AF1, UACA, UBA52, UBB, UBE2C, UBE2H, UBE2I, UBE2J1, UBE2T, UBP1, UBR3, UBR4, UBXN1, UBXN6, UCHL1, UCHL3, UFD1, UGP2, UGT3A2, UNC45B, UNC5B, UQCRB, UQCRC1, UQCRQ, UROD, USP12, USP13, USP18, USP2, USP22, USP28, USP34, USP44, USP53, USP9X, UTP18, VAMP5, VAMP8, VASH1, VCAM1, VCAN, VCL, VEGFA, VEGFB, VIM, VPS13A, VPS53, VPS72, VRK1, VRTN, WAC, WASL, WDFY3, WDR18, WDR26, WDR54, WDR6, WDR82, WEE1, WFDC1, WFDC2, WHR1, WNK1, WNK2, WNT2, WNT5B, WSB1, WWTR1, XIAP, XIRP1, XPO4, XPR1, XRCC4, XRCC5, XRN2, XTBD1, YAP1, YEATS4, YIF1B, YKT6, YTHDF3, YWHAG, YWHAZ, ZBTB1, ZBTB10, ZBTB43, ZBTB44, ZC3H11A, ZCCHC14, ZCCHC24, ZDBF2, ZFAND5, ZFHX3, ZFP36L1, ZFP36L2, ZFP42, ZFP91, ZFX, ZFYVE16, ZHX1, ZMAT3, ZMYND11, ZNF292, ZNF385B, ZNF436, ZNF451, ZNF503, ZNF581, ZNF654, ZNF664, ZNF703, ZNF704, ZNF738, ZNF770, ZNF90, ZRANB1, ZSWIM6, ZWINT, ZYG11B
